Paper: PMC4886745
Source: Rummagene, which extracts columns of genes from supplementary tables. Genes are given as human symbols even where the study used another organism, and not in the table's order.

Column: fmc-08-73.nxml-Table_2-Autophagy-associated_proteins
Caption: ATG3, ATG7 and a cysteine protease (i.e., ATG4), all of which show therapeutic potential. **Table 2**  Therapeutic potential of essential autophagy machineryATG1/ULK1ATG3ATG4ATG5ATG6/BECLIN1ATG7ATG8/LC3ATG9ATG10ATG12ATG13ATG14ATG16ATG17/FIP200ATG18/WIP1ATG29ATG31ATG101DFCP1RUBICONUVRAGVPS15VPS34
Genes (13): ATG14, ATG3, ATG12, ATG13, ATG10, UVRAG, RUBCN, PIK3R4, ZFYVE1, PIK3C3, ATG5, ATG7, ATG101
